Paper: PMC12865195 (part 2 of 2)
Gene lists read by software from the paper's tables and supplementary files (Rummagene). Names were converted to human gene symbols, whatever the organism studied; row order is not kept.

Column: 41698_2026_1278_MOESM3_ESM.xlsx-Supplementary_Table_10-Gene_name
Genes (1738): MALSU1, DUSP4, DCTN5, THAP4, DR1, UBB, ARMCX1, RPL35, CAPZA1, ARPC4, CXXC5, AK1, GNAS, NUP210, EIF1B, DSTN, MZT1, SRP14, TSR1, UTP18, L3MBTL2, DNAJB1, ATP5MF, RNF25, CDC42EP3, SDHC, STMP1, NALF1, YRDC, IRF2BP1, POLR1C, ITGB5, SSR2, CACNG4, HSPA9, NUDT1, PPM1G, CARHSP1, UBE2O, HMGB1, PFN1, ANXA5, PSMG3, AP1M1, PDS5A, U2AF1, SKIC8, VARS1, USP10, CUTA, GOLPH3, ASCL1, C14orf132, CEBPZ, NME1, SRRD, CLIC1, CDC34, IDH2, GNG11, THAP11, MAB21L2, DDX23, MYL12B, CELSR3, QPRT, TAF5L, PAK2, DUSP6, MRPS18B, MRGBP, KIF22, HNRNPH2, PRADC1, MPST, COQ5, MRPL34, PNN, ASS1, SLC38A1, UBE2V1, MANF, PARP1, MTSS2, CIAPIN1, RPS8, BLOC1S2, ANP32B, DDX39B, PHF5A, TXNDC17, SLC25A39, MAP1B, CCDC102A, ST13, LONP1, LRRC59, HMGN4, YWHAE, ATRAID, MYH9, MT-ATP8, LAMC1, TMA16, B3GALT6, ARC, CPLX1, RTL8C, TRAPPC2B, CBX5, MRPL50, SPCS3, GPAT4, CACTIN, PPCDC, SMCO4, PLTP, VIP, UBE2K, LY6E, GON7, SETD3, TM9SF2, SET, KMT5A, S100A6, NAA25, SNRPB, SRSF3, EIF4EBP2, GAL, SRSF8, VPS26B, CD81, ETV5, NAT14, AP2M1, LSM10, PGD, AGGF1, SMIM26, RUVBL1, ERAL1, RPLP1, TDP2, GATA2, NOC4L, YY1, COX6A1, DNAJB9, MKRN1, TSC22D4, NDFIP1, NUBP1, METTL9, TRIM24, EXOC4, MRPL58, PSENEN, LSM7, PSMD3, TMEM165, SCAND1, RPS5, MRPS35, NIFK, ATP6V1D, NDUFA11, TCEA1, EMC4, TARS1, PRCC, TUBB2B, PSME3, SNRPB2, KHDRBS1, ARL16, PNO1, MT-ND1, RPL23, ILF3, SGTA, ATP5F1D, MMP24, MRFAP1L1, TBPL1, PDLIM4, HNRNPH3, HS6ST1, VPS72, CNST, MTPN, RPL3, BAMBI, KPNA3, RPLP0, CDV3, ABCF2, METAP1, TIMM23, TPBGL, MRPL45, FUBP3, ANAPC13, GATA3, CYBA, IER3IP1, CDK5R2, LYL1, AKIRIN2, TIMM29, GTF3C5, NUP188, TUBB6, CDC23, SLX9, IPO8, CBX3, IMPA1, RPL6, NCLN, PPP2CB, CCNA2, IRF2BP2, DYNLL1, RPL8, CDCA8, NDUFAF8, SMN1, RANBP1, SDHAF1, PSMB2, HPF1, IARS2, LLPH, FTH1, BAG3, CSTF2T, KLF7, S100A11, ASL, PMAIP1, EPN1, ATP1A3, MRPS11, TMEM108, HPS6, TEAD1, EIF4A3, FAM167A, PPDPF, FBXW5, IPO9, AAMP, PIM1, PPP1R15B, INSIG1, DPCD, CD320, AHSA1, MAPK1, SSR3, TFDP1, MRPL16, ARHGDIA, TPGS1, MRPL15, DNTTIP2, RPL29, PPP6R1, GSPT1, MFSD12, FARSB, SARNP, ARL6IP5, NDUFB5, ACLY, TIMMDC1, UBL4A, RPL38, COA3, SLC25A4, SAPCD2, ATP5MC2, CIB1, RRP15, NSMF, SKA2, UTP4, PACC1, RFK, GPX1, TXNL1, ITM2C, NAP1L5, ITM2B, CISD1, RPL17, CHAF1A, AKIRIN1, HAND1, TMSB10, TH, FABP5, PACSIN2, MCRS1, MICOS13, RAP1B, BAZ1B, PRC1, POLR2J, RNPEP, DMAC1, RPN1, PCMT1, PIK3R4, ISL1, MAZ, LASP1NB, ATP2A2, PPP1CA, XRN2, NASP, SRSF10, UMPS, HACL2, TUBG1, EIF2B2, CAD, JUND, C18orf32, TACO1, VDAC2, MLXIP, AGPAT5, PRMT6, PRKDC, FASTKD4, EIF2S3, BRD3, MAT2A, ATF4, CIAO2A, WBP11, PSMA2, RAB3A, EEF1A2, TRIAP1, CUEDC2, GUK1, SHF, PRR13, ERH, NT5C3B, GINS2, LEO1, SELENOK, HNRNPK, GOLM1, ETFB, PDIA6, ADRA2C, POLR3H, SMARCC1, DDC, FLOT1, SERF2, UBA2, SMG5, TNFRSF12A, MSL1, CALM2, BRIX1, SPCS2, UBE2D2, PRDX4, PSMD4, EMC6, CLTA, RTL6, RPL34, TRIB2, CNIH1, CAPZB, SRI, LGALS1, GRPEL1, ELOVL5, EBPL, ENPP2, ENO1, ANAPC5, CTDNEP1, KIF4A, TMEM203, DENR, INSM2, STMN2, PHOX2A, PHOX2B, AKR1B1, CHCHD2, ATP5PB, UQCRFS1, NEFM, RPS24, DNAJA2, SENP2, MRPL12, ATP6V0E1, B4GAT1, NT5DC2, RFC3, ENO2, SUPV3L1, CLNS1A, NENF, SLC10A4, IP6K1, CTSC, FUBP1, UQCC4, PAFAH1B3, SOX18, GLA, ABT1, SRSF9, TIMP2, RPS27, YJU2, FLAD1, NDC1, CYCS, GALNT2, ARPC5, RTL8A, FNTA, CDH2, ORC5, CALM1, MT-ND2, STX10, KCNJ8, COLEC11, MRPL43, ATP5F1A, GCN1, PLEKHO1, PAGR1, ORMDL1, PXMP2, UTP3, EIF4A1, DIAPH1, TECR, COX6B1, TRAF7, DDIAS, RPS23, RALA, LPCAT1, RPS3, LAMP5, VEGFB, LBR, SSR4, FDX2, PSMB5, KCTD5, MRPS6, OLFM1, SLBP, BLOC1S4, OSTC, PLPBP, NUF2, FKBP4, ZFR, TXNIP, UBAC1, SMARCD1, ELAVL1, PSME2, SNU13, RPS18, CFL1, SLC61A1, SAE1, MLLT1, RCC2, SRP9, RPL31, ERO1A, SYT11, RPS17, NCOA4, SLC25A17, PLXNA1, PPIL1, ADSS2, SCAMP3, MRPS28, KLF16, CCDC127, PARVB, CTSB, RACK1, RPS11, BRMS1, RPL9, YTHDF1, SEC62, EIF1, KLHDC3, RPL18A, MARCKSL1, CD248, MRPL46, PNMA1, PSMB4, ISOC1, TOMM34, GTSE1, NDUFB2, CERS2, TPT1, TMOD3, PIGU, ARHGDIG, EXOSC1, TMED10, PIN1, MRPL14, BCL7B, UCHL1, GGNBP2, MT-ND4L, FUNDC2, ILF2, PDRG1, RPL41, EPRS1, RPL21, RBM3, HOXC4, SQLE, DTYMK, GDI1, SCARB1, GOT1, TIMM22, TMED9, HNRNPA1, NDUFA2, GLRX5, PFDN1, TSPAN7, PEBP1, PI4K2A, HMGB2, NDUFB11, OXLD1, RBM14, CDKN1B, LUC7L3, LTAP1, YARS2, NOLC1, SPRING1, CRH, CCNB1IP1, EEF2, TXNDC5, SLC25A11, CSTB, XAB2, MCM5, DERL1, LOC102724023, SPARC, GMNN, MFAP1, EEF1G, ALG2, OAZ1, TBCC, BNIP3, ENTREP3, STOML2, EXOSC4, RMI2, IRF2BPL, HSBP1, L1CAM, GDI2, TRUB2, DDX39A, SCG2, GNA12, CIRBP, PHB1, PRRT4, C19orf53, BTBD1, CENPU, SARS1, HNRNPM, LYSMD2, MAPRE1, CBL, KPNA1, GADD45GIP1, NEFH, RAB2A, KDELR2, PPA1, PPP4C, OTULINL, GEMIN7, CNRIP1, MVD, PLOD1, AP3S2, MDK, SLC30A1, CSTF1, RNPS1, FBL, PRR11, TRAF4, RPL32, INTS1, RRP7A, PSMA4, SNAPIN, SSBP1, COX5B, FAHD1, CCDC85B, ANXA6, KHSRP, NDUFAB1, PPAT, NAA10, MRM2, RPL15, PRELID1, LYRM4, SRM, PSMD2, SV2A, KIF3B, TMED3, EIF4E, UTP20, MCL1, SDF2L1, PSMB1, HNRNPDL, MCRIP1, NPY, PDIA4, CD276, DHFR, RAB5C, UBE2V2, IDH3G, PRMT1, C14orf119, KCNK3, TMEM41A, SLC25A1, MYCN, NDUFS6, EPDR1, BTF3L4, PEF1, MAPK1IP1L, TSR3, MGAT4B, RSRC2, CDCA5, PTOV1, PTGES2, ACOT13, TRMT10C, SLC35G2, RPL36, CDC5L, BMS1, POLR2C, MYL6, UFD1, MUL1, GALNT11, APH1A, CENPF, RPL10A, S100A4, NCAM1, ATG101, MPC1, MAIP1, NANS, ATIC, PDXP, TXNRD1, RAB5IF, NEDD8, TMEM126B, GET4, RAD23A, ADIPOR1, SPRY2, VOPP1, RTCB, EIF4B, RPS15A, BZW1, YARS1, FAM181B, GTF2A2, TOR1B, EGLN2, SRD5A1, ADAT1, UBE2L3, PYCR1, RAB11A, CENPA, ACO2, PSMC5, PCIF1, RTF2, RPS25, RPS13, APLNR, COQ9, CHPF, CYB5R3, OAT, C11orf96, AHCY, MGAT2, NIP7, FMC1, MGP, MSN, BUB3, YME1L1, BFAR, CBX4, PARK7, SPPL3, MED28, VTI1B, PSME3IP1, PAPOLA, RABGGTB, FBXO21, RPL7A, HMGB3, UBE2C, RPS4X, RPA2, CSNK1G2, SRSF2, TCAF1, GNL3, RPSA, DKK1, MT-ND4, NELFB, NAB2, CKB, HMX1, ZDHHC7, PCNA, MAP2K2, NSL1, SNX4, ATRN, UQCRQ, DCUN1D5, PRPS2, CCT3, CLIC4, POLR2E, UBE3C, WDR77, CHCHD10, TMEM250, PCOLCE2, NUDC, DAD1, CDK4, TMED2, TARDBP, WDR45B, IRAK1, JUNB, SART3, ZNF787, MARCHF11, IER5, UBE2J1, TRIR, REEP5, DNAJB6, RWDD1, TAF7, RPLP2, PRKCSH, FKBP8, RPL23A, DIPK1B, GFUS, MORF4L2, RNF114, MAD2L1BP, SHC1, RNF4, RHOU, OGDHL, RCOR1, ARPC1A, COX7B, MAEA, METTL2A, SLC25A13, SNRPA, MAPK3, INO80C, VKORC1, HSPA13, HSPA1B, TSPYL5, TWF2, DHX40, NUDCD3, NAPA, PAPSS1, INA, EIF4E2, TRIP13, TPX2, UQCR10, H2AX, HSD17B11, MED6, DDX17, CD63, INAFM2, RAD23B, POGLUT2, ZC3H18, CCNDBP1, ZNF593, TMEM115, NPM1, RPS9, ARL2BP, CLN6, SLC7A1, RPL7, ABRAXAS2, DOLK, PIMREG, USP5, PREB, BRI3, PKMYT1, UBE2Z, CDR2, SCD, EMC8, ELOF1, RNF7, MRPL37, B3GNT2, CPLX2, MT-ATP6, PRDX3, NUBP2, BTF3, TWIST1, SQSTM1, PHGDH, ZNF207, EIF3A, PPIF, MICU1, GOLT1B, NUTF2, RSL1D1, POP7, SF3B4, DEGS1, AAAS, BOD1, APMAP, PFN2, MDH2, GPX7, LIMD2, RETREG2, CELSR2, STARD4, CS, MIS18A, ITPA, CHGA, ATP5PF, NECTIN1, TSPAN3, CHCHD3, E2F1, RPS12, MRPL36, DNAAF5, UPP1, RAB7A, ELAVL3, SND1, OSER1, SRRM2, RET, C1orf216, CD164, TMEM129, MAPKAPK5, HPCAL1, TOMM40, EIF4H, RHEB, ZNF22, RPL30, IGFBP4, HINFP, BEX1, RPL11, PPP1R10, SPTSSA, LGR5, SMS, MIF, RALY, OGFOD1, KIFC1, SF3B3, KCTD3, SSBP3, NOP58, SERBP1, DUSP1, ANAPC16, JAGN1, MCM7, TFPI2, TIMM8B, F8A1, UBE2Q1, GCC1, UBE2J2, COPB2, RRP36, SIVA1, KBTBD6, BCHE, EIF1AX, AURKAIP1, STAU1, CRLS1, TLE5, BUB1B, HADH, LSG1, TOMM22, NDUFB7, CNPY3, SF3B5, ARL6IP1, ISOC2, TUBB3, NCAPG, CACYBP, VDAC1, OCIAD1, PCOLCE, PGK1, VCP, PCBP1, HSP90AA1, ATP1B3, SNW1, BSG, COA4, ARPC3, NOA1, MPV17L2, EGFL7, B2M, LSM1, HNRNPD, ATP6V0C, VAT1, PRDX1, TIMP1, EIF5B, SUPT6H, UNC13A, RPL27A, RPN2, RDH14, SLC39A3, DNPH1, ERGIC2, RTN3, PSMA1, TIMM13, PHB2, MMAB, STMN3, MRPS34, FKBP1A, PHF19, EIF3M, NME2, UTP25, RBM4, CHMP2A, PPIE, NDUFA6, PODXL2, COMT, GPI, POLR2I, OAZ2, CLPX, CHTOP, NOAZFP, ZCCHC3, ZER1, POLR1D, FAM163A, ADGRA3, EIF5, ARL4D, PWP1, SLIT3, SLC30A5, YTHDF2, LMNB2, PUDP, DHCR7, FBXO8, SLC38A2, RHBDD2, PDIA3, PPP2CA, RPL36AL, CLPTM1, SLC25A38, TSFM, FAF2, MT-CO1, TMEM208, PPIA, CDC25B, COPS6, RHOB, DHPS, PPP1R9B, HERPUD1, ISCA1, EMILIN1, DPH7, SF3B1, XPOT, TMEM70, BANF1, ALCAM, NSMCE4A, ARF5, DLK1, SLC25A5, POLDIP2, SLC16A1, DDX46, YEATS4, NUDT21, YWHAB, ADAM10, MYDGF, URB1, BEX3, SRA1, TMX4, TPM3, GRK2, CTSD, RPL12, WDR3, DOK4, IGFBP2, RGS16, MRPL3, SLC25A33, LGALS3BP, ATXN7L3B, RPS6, DCP2, EEF1B2, GGA2, SSU72, SLC2A6, PPP1CC, MARCHF4, COX4I1, PLS3, NUDT3, LRRC8A, PBK, RRS1, CKAP5, HSPA4, SSBP4, FSCN1, DYNLL2, GOLGA5, HSP90B1, MXRA7, NEFL, NPTN, SSRP1, RPS21, CDC123, ORC6, UBALD2, GEMIN6, TIMM21, NHP2, SNX7, C11orf98, GSTP1, EIF2AK1, UBFD1, SEC13, UBE2M, ACTB, OIP5, EIF5A, CNBP, ZNF622, ADAMTS19, HIRA, DUT, TUBB4B, KDELR1, PTRHD1, SIGMAR1, RPL22, UCK2, PIM3, TM2D2, IER5L, C3orf38, DPM1, SUGT1, GTF3C4, ARF4, IPO7, ERGIC3, TIPRL, RPS16, ATP1A1, GNL2, DAP, FBXL15, KIAA2013, CHCHD1, YWHAG, DDX5, MRFAP1, ELMOD2, GPX4, TTLL12, R3HCC1, NDUFAF3, KARS1, SART1, PRPF3, EID2, SUPT4H1, JMJD6, XPO6, LMNA, NCS1, M6PR, NDUFB3, CHST14, ATP5F1B, LEPROTL1, VAMP3, CCDC47, NCAPD2, GRWD1, ASF1B, PRDX2, DDX49, RRN3, SPDL1, CALM3, LRPAP1, EEF1A1, SREBF2, SUMO2, CD47, UBE2N, ATP5PD, DYNLT1, SRPRA, MT-ND3, AP5M1, DNAJC1, BCL7C, TIMM9, ZFAND5, PHYHIPL, DHX38, ENDOG, HSPA8, RPS28, UBC, PSAT1, OCIAD2, IDS, EWSR1, SLC39A14, PTMS, RIMS4, SPG21, RPS29, HINT1, KLHL9, CERK, PUM3, DPM2, PRR7, RPL37, PTMA, ID1, LOC112694756, GNB2, PTTG1, SLC25A23, RPL10, MT-CO3, NMD3, NSMCE3, JTB, PGAP4, HSD17B12, RAC1, VPS25, TLX2, WDR43, REXO4, PA2G4, SOX12, SRXN1, DEK, PPP2R1A, NARS1, SLC25A44, ATP5F1C, CST3, APP, MMP2, MAN1A1, EIF3B, TCEAL8, NDUFAF4, MRPL32, NOP53, TMEM205, RNGTT, AP2S1, PELO, TEX10, ARPC5L, UQCRH, CAB39, H1-0, MED27, SLC2A4RG, STRN4, AASDHPPT, NDUFB4, ARHGAP11A, LIX1L, TSPAN15, DNAL4, C5orf15, NUP107, ZMIZ1, SSR1, ATP5MG, NDUFS8, ARF1, CSNK2B, ANKRD11, PEG10, ABCB1, MRPL27, PIP4K2B, NSUN2, MMGT1, LRP3, EIF3D, ERI3, RAB8A, LAMTOR2, MRPL24, ABHD17A, GPAM, FBXO7, LAMTOR1, SLC30A9, MACROH2A2, PRPF6, RPL19, CSK, RGS2, LMO4, RPL4, PYGO2, CNOT1, TERF2, PTPN9, NIPSNAP1, PLAA, HSPE1, RAB3C, CDC6, HAND2, MARS1, COPZ1, ITFG1, MGST3, H2AZ1, BCAP31, TSC22D1, TMEM59, PRAF2, FASN, CMSS1, NSG2, TALDO1, TOP2A, MLLT11, ID3, SIAH2, CSNK1A1, PPIB, PAFAH1B2, IGF2BP3, MT-CYB, LRPPRC, DNAJA1, DBI, RAN, FHL1, RBM18, SCAF1, NUCKS1, SAR1B, SNRPA1, PLK1, SEC61G, LSM3, UBE2E1, ACTR2, CDK9, SSNA1, PSMC1, THAP12, NOL7, PKM, RHOG, CCT5, ENSA, MRPS21, LYPLA1, PGLS, RPS10, TMEM167A, RPS7, FTL, NOP10, WSB2, TOMM70, KIF5B, UBE2H, WBP1, MARCKS, LIG3, AGFG1, SMIM7, TRAPPC3, ARPC1B, H3-3B, MTDH, ASF1A, C15orf61, SURF4, STOM, MRPS31, JPT1, RPL13A, RPP25, RPL26, HAPSTR1, HSD17B10, MRM3, KXD1, RAC2, QDPR, MRPS7, ADISSP, DNAJC9, ATG4B, ZNF581, SURF6, POP4, CHKA, HMGA1, RBMX, SYP, RPL5, C12orf57, FOXK2, SRP19, HYOU1, RPS14, ATP5MJ, NUS1, RAB22A, MRTO4, MT-ND5, RPUSD4, FAM32A, RPS3A, SDHD, SURF1, SEPHS2, UBA1, DAP3, ATP5PO, NCOA5, HS3ST2, TMEM259, ALDOA, LPGAT1, FOXM1, DDA1, HSPA5, CDIPT, NAP1L1, IST1, NAA50, ARL8A, FAM241B, RPL37A, COX8A, RPL35A, SLC5A6, HSPD1, RAB10, CLPTM1L, EXOSC10, DEF8, MSMO1, FSD1, GDE1, SOX4, NUP50, CCND1, WDR54, RHOQ, ATP6V1G1, CHRNA3, MRPL20, DDX24, ARL3, STAC, EIF3H, YWHAH, PTTG1IP, DBH, GSK3A, BLMH, KBTBD2, DLST, SFXN1, RPL13, NGRN, COX7C, SCCPDH, SGO2, MRPL4, GAPDH, SERINC1, RPL27, RPL28, YBX1, UBE2S, XBP1, EEF1E1, CKAP4, RAB14, PTRH2, SPAG7, CISD3, SNX17, HDDC2, AP1S1, CANT1, SLC35B2, DDX21, RBM42, ICAM2, GLO1, MRPL9, CHGB, DRG1, REEP4, RCC1L, NOL11, STMN1, TRIM27, MRPL13, TUBB, SEPHS1, RPL24, BCAT1, UBA52, TUBA1B, TMBIM6, BTG1, TMEM258, LYPLA2, POLR1F, H2BC12, EIF2B1, HSF1, MZT2B, UBE2R2, INTS10, FEN1, FJX1, FADD, CYB5B, GARS1, SCG3, HNRNPAB, TUFM, TKT, EI24, HDAC2, MSANTD3, MRPL21, HNRNPC, RDH11, SAP30BP, IP6K2, TIMM17A, TMEM248, CBR1, RNF126, RPS27A, VASH1, NAA20, NR2F6, MRPS23, PGAM1, SEC22B, NEK2, APEX1, CHLSN, SLC1A5, GNB1, TMCO1, XTBD1, RNF26, MRPS18A, EIF4A2, HSP90AB1, CYGB, C6orf120, MCM2, RERG, TYMS, TBCA, ACE, RAMAC, MEX3D, RPL39, ZNF358, TK1, COPS9, TUBA1A, CAPRIN1, TMOD1, NDUFV3, SLC25A3, WDR74, MTFP1, DLD, DCTN2, LMAN2, OLA1, EDF1, VGF, RGS5, KDM2A, UBE2I, SAMM50, THOC7, TMEM242, CRKL, PSMD7, RPS19, HACD3, UBQLN2, EIF5AL1, PSMC3IP, YWHAQ, METAP2, EIF6, CENPB, INO80E, PGP, BLTP2, TFB2M, DUSP26, GRSF1, MRPL40, ADIPOR2, YAE1, PPP1R11, WDR18, ABCC4, BAALC, ASNSD1, TFAP2B, PPP1R2, UQCRC1, DHX36, CUL5, RAMP1, MREG, MPLKIP, NACA, SAMD1, MGME1, GLRX3, TMEM184C, PAQR4, SMARCA5, LYN, THY1, SRP68, BOLA1, EIF2S2, ECHS1, USP14, HMOX2, PRPF38A, MESD, PMVK, CAND1, XXYLT1, DCTPP1, SELENOS, NXT1, COA1, ZMYND19, GTF3A, RPS2, RBM8A, MT-CO2, FDX1, RTL1, RANBP6, MRPL44, RTN4, PAXX, RNF113A, IER3, BCCIP, CD2BP2, CYP51A1, EMG1, ZNRF1, GOT2, RPAP1, MORF4L1, PDCD2L, NCBP2AS2, NRCAM, SEPTIN7, SUMO1, PCSK1N, MRPS26, AAGAB, EID1, HEXA, CTXN1, BCAS2, DHX9, STUB1, TOR3A, CORO1C, SMIM15, H3-3A, PSAP, FAM222A, EFTUD2, EEF1AKMT4, MRPS12, KPNA2, EIF4EBP1, PTGER2, CNOT7, EIF3J, NME4, RPL18

Column: 41698_2026_1278_MOESM3_ESM.xlsx-Supplementary_Table_11-Gene_name
Genes (2046): OLFM1, HAX1, HARS2, DHX15, PSMB3, CDH2, MRPS34, NAA50, UBE2J2, H2AZ1, THAP4, GOLPH3, EIF3A, ITPA, TDP2, THRAP3, DHX8, RPLP0, AUP1, EIF3E, HNRNPAB, CCDC71L, RBX1, ABCE1, KPNA2, ZNF593, TXN, ILF2, IST1, PFDN2, PTMA, MAPRE1, RDH14, MAP3K13, NUDT3, POLR2I, VAPB, CRKL, TIMM21, AAMP, RPL23, ARPC1A, WSB2, UBE2C, CHMP5, LYPLA2, HS3ST2, PTTG1, RPL11, DDX39B, LEMD3, ELAVL3, TP53RK, MGAT2, TPST2, JPT1, HNRNPA2B1, SDHA, FKBP8, ADISSP, FBXO8, RPL38, MTDH, TRAF2, DNAJC24, SSB, VDAC1, CALM3, HMX1, EIF2S3, NUP210, SENP2, TACO1, FBXO22, TBCA, DNAJB9, SPAG5, ATP1A1, PTN, RTN4, COQ9, PLPP7, NUP50, TM9SF2, CHRNB4, MOB1A, DUT, CHSY1, FAM32A, PAGR1, KNOP1, UBQLN2, RPA3, DCAF7, ROGDI, KDM5C, PHF5A, MPLKIP, ORC6, PDGFRB, GID8, GTF2F2, RPL23A, CSTB, RCC1L, RPL26, RAMAC, TMEM141, CHKA, VGF, AKR1C3, TROAP, PRCC, NXT1, TENT4A, CCNB1, XTBD1, R3HCC1, INO80E, MED28, MYCN, HAND1, JUND, ZNF766, KCNT1, CYP51A1, ZFAND5, NT5C3B, FIS1, NANS, IER3IP1, IPO9, THAP7, CS, COX16, POLR1H, SH2B3, APH1A, TOMM20, VAT1, DPM1, PAQR4, ALG5, GFER, PFN1, TMEM18, HS6ST1, CTSC, PPP2R2A, PCK2, B3GNT2, SKP1, TOMM22, ZNHIT1, CLTA, LSM14B, CREB3L2, MGAT4B, EMC10, CBX6, ISOC1, REXO1, DHX29, UQCC6, DYNLL2, S100A6, DHX9, ARC, ACAP3, PHOX2B, ANAPC11, CCT3, PSMA7, GAPDH, EIF4G2, ADSS2, SEM1, HSPA8, PKM, TMED7, GNPDA1, DPM3, PNO1, DECR1, PDIA2, LSM1, ATXN10, PAK2, DCAF15, AGPAT5, HMGN3, CD248, IMP3, SSBP3, B4GALT3, RPL30, SCAF1, RPS25, RSL1D1, RPS18, DIPK1B, BLTP2, KTI12, S100A11, APLNR, POLD3, YEATS4, PPP1R10, ETV5, CD47, COA3, KARS1, PYGO2, STMP1, MRPL20, SNRPB, KIFC1, RAD23A, YARS2, ATP6V1E1, PSME3IP1, TXNIP, DHCR7, SETD7, RABAC1, CKAP5, TSPO, SERPINH1, UQCR10, SEC11A, DCN, HM13, LSM3, JAGN1, FLYWCH2, APLP1, CHGA, PCBP2, CYCS, DDIAS, STRAP, TMEM14B, RPL37A, ATF4, TRIM65, RAN, PTGES2, RPL19, CST3, POPDC3, EEF2K, TRAPPC5, B2M, AATF, TFAP2B, VKORC1, TRIB2, RAB5IF, NOSIP, AGGF1, TIMM10, NDUFA8, RAB5C, PSAP, GLA, PLD6, EID1, WDR3, POP7, CCDC127, MVB12A, ACTR1A, TOP2A, CCZ1, LGALS3BP, ZYX, ATP5PO, COPG1, PRPH, IMP4, CCT2, IGFBP4, PET100, DEGS1, RNF26, C11orf98, EEF1B2, CCDC97, RRN3, GTF2E2, CNOT1, PSMB2, WIPI2, KDELR2, ELOB, REEP5, CAMSAP1, EIF2A, TUBA1B, SERPINF1, REEP4, TRIM28, UQCRFS1, URB2, UBA1, CANT1, PPP1R7, RPS14, LEPROTL1, TCEA1, NEDD8, ARHGAP11A, UBE3C, COG2, LMNA, SET, VDAC3, NDUFA6, RPL7A, RPL34, RTCB, PRDM4, MAPK1IP1L, CSK, OBSL1, CUTA, RPL36, NUTF2, NIFK, MTHFD1L, TAF5L, NUDCD3, RPSA, RRS1, SEC63, HACD1, CHCHD10, QPCT, BCKDHA, POLR3H, MAGED1, GRK3, PKMYT1, ELAVL1, RAD23B, PSMB5, FOXRED1, ABCF2, MPST, COPS7A, UCP2, CDK5R2, ECSIT, SMIM15, MYL6B, NCAPD2, MACROD1, PHB2, DNAJA3, EMC4, EIF5A, CD320, UTP4, TMEM41A, GNB2, MYDGF, MT-ND1, TBL2, GNL1, SPC25, SQSTM1, VCP, SEC62, CHST14, SETD3, PCMT1, GPX7, MEX3C, MAGEH1, CBX1, RAB3A, MRPL21, CCDC59, RTL8B, MALSU1, MRPS15, COMMD4, DIRAS1, EXT1, RHEB, ARL6IP5, ANXA6, RPL3, VDAC2, FTSJ3, MLLT1, BLOC1S2, GNG11, RPS11, HBQ1, ITFG1, RIMS4, BUD31, PNMA1, PABPC4, CIAO1, SEC13, UTP3, TTC32, SF3B2, PLEKHH3, TALDO1, ZNF451, SNRPN, SURF6, MRPL37, PDIA3, RPP21, GRAMD1A, OCIAD2, MTSS2, RNF126, RRP15, E2F1, MLLT11, IP6K2, PPP1R15B, DBH, NOL11, NBDY, COMT, HMOX2, CAPZB, G6PC3, SLC35B2, MT-ND4, HADHB, IFT27, VPS25, ALDH18A1, PRKCSH, SMIM26, ZNF787, BRAT1, B3GAT3, MRFAP1, CCDC102A, UQCRQ, MRM2, RPL13A, TMBIM6, YIPF3, APIP, KBTBD2, PLPBP, COX7C, PIP4K2B, TMED9, TIMM23, DNAJB1, ALKBH2, PIM3, RPS21, NCOA5, SLC16A1, RAB3C, PLK1, INAFM2, CDC42EP3, RPL12, ZNF22, FDX1, SDF4, MORF4L2, GON7, UBFD1, LRRC61, SLC25A44, SFXN3, SEC14L1, CHMP4B, FAM53C, CNBP, CDK1, DAD1, POLR2H, RNF8, ATIC, THAP11, CCS, HMGB3, MT-ND2, MED1, SPIN1, NDUFB10, NUP42, RARS1, LMO4, YWHAG, KIF5B, RPS16, ATG101, CSDE1, LAPTM4A, GNPTG, CIAO2A, PCBD1, VARS1, LRRC8A, SLC25A10, UBE2V2, CNTNAP1, NUCLEOLIN, TRIR, PGAM1, EHD4, SRXN1, MAIP1, CDCA3, FEN1, GNAQ, CERK, COG7, HNRNPC, HPS6, ISCA1, EWSR1, GCC1, MARCKS, DNAJB6, RBM28, CARD19, CKS2, SYNPO, QTRT1, HPCAL1, SLC30A5, COQ5, L1CAM, UBE2O, ZC3H4, MCM7, OXLD1, FHL1, MFAP1, RHOBTB3, NEFH, OSER1, TAGLN2, RPN2, PDRG1, TMEM203, SUPT4H1, PTEN, ILF3, NAP1L1, CMC2, PHGDH, PPP1R9B, MED19, XBP1, CTDNEP1, GOLT1B, PPIA, RPP25, CYSTM1, PRPS2, DOLK, GAL, HERPUD1, EEF2, DDX17, UBA52, EFNB1, OLA1, MAPK3, FKBP1A, GSPT1, SNTA1, VPS72, MLST8, EFTUD2, ATP6V1F, FAM163A, H3-3A, SF3B6, RRAGA, ALDOC, PWP2, THY1, AIP, APP, CHST10, NSL1, DNAJA1, ALG2, SMIM30, HSBP1, SEL1L, COX5A, CHCHD3, RPL27, GRK2, MRPS31, MREG, GMNN, H3-3B, NEFM, NDUFS6, STX18, UBL5, TPI1, ACP1, TMEM145, FAM174C, GADD45GIP1, SRP19, SMCO4, FTL, DGUOK, INA, RPS27, COA4, DBN1, NDUFV3, RHOQ, MAD2L1, DTYMK, MRPL43, RPS27A, RNF10, BID, RPL4, CLTB, UQCR11, HSD17B11, TIMM8B, GMPS, CLDND1, NUP133, CHRNA5, APOLD1, VASN, SMG9, SNRPA1, IL10RB, TARDBP, FDX2, PNN, PREB, RPL5, TMEM259, SNRPB2, GPX4, PLEKHO1, PRAF2, ZNF581, UFD1, SGTA, RNF150, ZCCHC3, PCNA, BLOC1S1, PSMB1, UTP25, EEIG1, UBE2E1, METTL3, FKBP4, SARAF, NAB2, CCNB2, TOR3A, NUBP2, GINM1, LUC7L3, ADAMTS3, FBXW9, MANF, ZNF823, NAP1L5, ISCU, NDUFC2, RPS5, BEX1, TTLL12, SHF, CPLX2, TRIM24, SAMD4B, COX8A, IER5, BCAS2, DMAC1, HPF1, EMG1, MRPL9, FES, LRPPRC, PEPD, HDAC2, SRSF6, C11orf96, ECHS1, ATP6V0B, CENPF, SRP9, LTAP1, MTFP1, ACTB, MRPL47, THOC3, FSCN1, TSR3, BOLA1, YARS1, WDR75, COPS7B, RPS3A, DHX36, ZC3H18, RGS5, DVL2, EIF4A3, LAMTOR2, BAMBI, ATP5F1B, ADAM15, KMT5A, PRPF3, CNOT9, TMEM97, MRPL2, TIMM8A, MMP2, MRPL44, MT-CO1, DDX39A, PAFAH1B3, WDR77, SF3B3, FN3KRP, DPM2, BOLA2-SMG1P6, MRPS21, TSC22D4, RAB11A, MESD, FAM241B, STARD7, HSPA1B, LSG1, H2AX, RPS9, PDLIM4, PSMG3, CSNK1A1, POLR2E, C1orf35, OAF, GGNBP2, MED27, ASB6, DDX23, HNRNPUL2, COTL1, SUMO2, TIMM17B, FBL, BLVRA, ZW10, TUBA1A, IK, CKAP4, CNOT3, GAK, PMPCA, GGA2, NACA, NCS1, IFT57, TPT1, AASDHPPT, RNF7, ARL8A, CEBPZ, EMILIN1, PCMTD2, PQBP1, HOXC4, BTF3, SEPHS2, ATP5MG, GNA11, BZW1, RP9, ABT1, TCP1, PSMD10, NECTIN2, CPSF6, MZT1, UBQLN1, KHSRP, EIF4EBP3, MIA3, GRWD1, L3MBTL2, UBALD2, COA5, RAC1, RNF4, CBR1, PABIR1, TIMM44, PPM1B, UBC, PRPF38A, PPP6C, ROMO1, SERBP1, PHF19, CMSS1, PPP1CC, TUFM, SSR1, SLBP, PDIA5, BANF1, RPLP1, RPS10, NCLN, SERF2, NDUFAB1, ABHD12, THEM6, FUNDC2, DRAP1, CIB1, TPBGL, MLX, KPNB1, PPP2R1A, GTPBP1, MCRS1, PEF1, CDK2AP1, PTPRN, TOX, MLXIP, RGS3, CCT6A, MAN1A1, TXN2, LAMP5, C5orf15, PAPOLA, RPL37, SAPCD2, PABPC1, MT-ATP8, TARS1, C12orf57, RPL8, NDUFA5, WDR5, SAP30BP, CAPN2, VIP, MRPL58, CALM1, RRP36, INTS10, LDHB, RMI2, EIF2S2, ARL6IP1, LMNB2, PYGB, VOPP1, PEX14, MT-CO3, LRRC58, WDR59, SUPT6H, LTA4H, EDF1, RRP7A, SLC7A1, TANC2, CDC123, CYGB, FASTKD4, SCRT1, LSM10, TMOD3, HEXA, SPTBN1, KDELR1, RPL29, RPS23, DUS3L, LUM, ARIH2, MNAT1, SLC25A3, NOP53, STUB1, ZKSCAN8, BRK1, CCDC85B, UBE2N, METRN, HMGN4, HMGB2, COPS6, SLC30A9, PFKM, LLPH, KPNA6, DAP3, NSUN5, COXFA4, DIAPH1, PFDN1, TOMM7, MTHFD2, MFSD12, EIF3G, SRSF3, MARS1, GATA3, YWHAE, EHD2, FAM43A, GSTK1, TRUB2, NDFIP1, CENPB, SNRPG, NOP16, EEFSEC, PIMREG, RPL35, SDC2, RHOU, CLPX, TIMM9, CDCA8, ARF4, MRPL38, MRPL52, SSR2, GOT2, NDUFA2, MAD2L1BP, MKNK2, FTH1, HSF1, CHCHD1, WDR43, JPT2, PPDPF, MTFMT, RALA, TERF2IP, STAC, SCAND1, DDX28, APRT, EIF3D, TFAM, STMN3, TSPAN3, CCZ1B, RNF113A, DLK1, NUP85, UCHL1, FBXL15, FLOT1, RPS3, MRPL22, SLC25A39, MTERF3, CD2BP2, TMEM208, YWHAH, MYH9, BRD3, SCCPDH, SEPTIN9, ALCAM, RANBP1, ARFGAP1, EIF4H, CCT7, CFL1, SDF2, JAZF1, PIK3R2, ORC5, SNRPC, SLC25A13, DPH5, RPL18, GSTP1, IQGAP1, TLNRD1, UBE2L3, CALR, DCXR, BAZ1B, EXOSC3, UBQLN4, RNF114, ACTL6B, ZNF503, HSP90AB1, MAT2A, RCN2, DUSP16, TRAF7, RPL35A, RPS17, SPPL3, NSMF, MAEA, PGF, MGST3, MYBL2, UBE2S, H2AZ2, GINS2, NR2F6, NUFIP1, SLC61A1, ZCRB1, NDUFA11, SCD, CNPY3, MMD, YTHDF1, CARHSP1, MRPL54, GATD3, GAMT, H1-0, NAF1, HES1, MPV17L2, POLR1F, UBAC1, TUBB4B, PEMT, MAZ, CWC22, NOMO1, ARPC3, PNKD, FAM163B, RACK1, RPL31, YY1, RPS6, VBP1, RPS19, FZR1, PRXL2A, SPG21, MARCHF11, HEXB, ATAD3A, ZNF775, KLHL22, SPDL1, UNK, CDCA4, NUDT22, RCC2, MRPL41, TMEM14C, PRELID1, UBE2D2, RPLP2, RIDA, RAB24, ABHD10, COPS9, PRSS3, GDI1, LPCAT1, RETREG2, GTSE1, TM2D2, KCNIP4, MRPS18A, ELMOD2, TM2D1, GNAO1, SSBP1, ALDOA, FRG1, LRRC59, FEM1A, CCNI, RPN1, BAG4, PAPSS1, ENSA, RHOB, ARPC5L, PRRT4, DNTTIP2, RPL18A, POLR1D, SPTSSA, YKT6, PTTG1IP, CACTIN, TSFM, SYT4, TAF7, MKRN1, TUBB2B, NDUFS8, ZNF146, PGP, LIG3, BLZF1, DNPH1, DDRGK1, GEMIN6, MT-ATP6, PGK1, EIF4A1, COIL, RPL32, IRS2, AGPAT1, MRPL27, FOXK2, FAM171A2, FAHD1, EEF1E1, SUCLG1, NCAPH, EIF4E, PSMD2, DLD, SEPTIN6, GCSH, NDUFAF4, SLC25A1, DUSP1, PAXX, PUM3, CD81, KCTD5, MDH2, THG1L, GDE1, AP3S2, LARP4, ISL1, HSPA13, ASNSD1, CRMP1, RPL28, NCAPH2, PDE6D, SCFD2, TOMM40, GRHPR, MBIP, MRPS23, HMGN1, BBLN, MRPL50, CCT8, CCDC6, GALNT11, PYCR1, CD276, RFC3, U2AF2, EPN1, PDE7A, SF3B5, GLO1, DNAL4, HJURP, POP4, ODC1, PGRMC1, CBX2, EIF4E2, ATXN7L3B, AP1S1, NT5DC2, SNRPA, FKBP14, DGCR6L, ZC3H7B, RPL22, JMJD8, IRF2BP2, JTB, UBE2Z, LMAN2, MYL12A, CREG1, HTATSF1, GTF3A, ERCC1, CHCHD2, PURB, GALNT14, PI4K2A, SNU13, RHOA, AHCY, EEF1A1, PODXL2, ATP5F1E, PLOD1, PDCD2L, APEX2, TMED4, FASTK, AURKAIP1, CACNG4, RCE1, CCDC124, NPDC1, SDHB, ABCB1, ZNF777, ID3, MRPS35, TUBB, PPP2R5C, SELENOT, RPS13, HSPD1, MRGBP, CENPX, DNAJA2, CEBPB, NOP10, NHP2, MRPS12, PRR11, RNF5, MXD3, NR2C2AP, PPP2CA, CASD1, RSAD1, HNRNPM, RPRD1A, ACO2, EIF1, TFB1M, ARF1, DAZAP1, MLLT6, RPL39, MRPL30, MT-ND5, PLXNA1, NDRG1, PELO, KDM2A, FYN, PSMB7, PRDX2, HAPSTR1, TKT, CNIH1, PPP4C, GTF2A2, PPA1, ZNF580, SSBP4, TMEM70, NOP58, RLIG1, ADAM10, EI24, ASS1, DPP7, TLE5, TSPAN7, FASN, ALDH1B1, LGALS1, TRIP13, SRP68, RPL15, PRPF8, MXRA7, NPY, NUCKS1, AGBL5, POLR2J, KHDRBS1, PDIA6, ENDOG, TRAF4, DERL1, EIF6, DHX38, SCARB2, HNRNPH2, HIBADH, PPM1F, PPAT, PTCD1, SF3B4, HNRNPD, C8orf76, CDR2, BLOC1S4, ADH5, HINT1, PFKL, QRSL1, TOMM70, NUDT21, ARHGDIA, ATP6AP1, NAA10, AHSA1, MRPL34, PLXND1, ZNF622, TWIST1, URI1, ARF6, NPC2, SSR3, COX6A1, ARPP19, TFB2M, ULK1, TOB1, SHCBP1, EIF4EBP2, GOT1, CDKN2D, TBCC, THOP1, CLIC1, TMEM115, HYOU1, TXNRD1, BOD1, DDX5, SCG2, EXOSC4, TMEM248, TAF1D, RAB8A, IGFBP2, PARPBP, CISD3, NRCAM, MRPS18B, MRPL3, KCTD3, GTF3C5, ANAPC5, RAC2, CDKN1B, RDH11, SLC29A1, MRPS26, MT-CYB, PPP6R1, SERINC1, SOX12, HMGA1, DKK1, RPS15, GPAT4, DDX24, RET, RPS28, GEMIN5, GCN1, MT-ND4L, SGO2, HSPE1, UTP18, EIF2B1, RCOR1, DNAAF2, CCND1, GRN, DNAJC8, CBX4, SRSF1, SRRD, PRMT5, PAIP1, H1-2, RPSA2, MAPK1, PDAP1, AVPI1, HACD3, ATP5MK, PUDP, PIM1, VPS39, RABIF, NELFB, CDT1, ATP6V0C, SNAPC5, NEIL3, FAF2, GSK3A, ABHD17A, SIAH2, PSMG4, PPP2R3C, CIRBP, KLF16, CHP1, ATP6V0E1, MCM2, CAPRIN1, PSME2, SRSF8, SURF1, HEBP2, FADD, ATP2A2, SF3A3, GLRX5, CYC1, SND1, KIAA2013, ZDHHC17, MIS18A, RAB10, BSG, SLIRP, TMEM198, OGFOD1, CAPZA1, HNRNPF, NACC1, NCBP2AS2, TFPI2, ZNF830, AP1M1, RAMP1, B4GAT1, UFC1, ALKBH4, ACLY, EGLN3, CPSF2, SLC38A1, ACTR1B, TRUB1, SLIT3, DDC, U2SURP, EEF1D, TOMM34, CSNK1G2, ASF1B, WARS1, RPS12, SNF8, PIGX, HNRNPH3, TRAPPC2B, TUBB3, NCAPG, PPIL1, STMN1, PTMS, TUBB6, MSN, CUEDC2, TUBGCP3, ETV3, AARS1, RTL1, COX6C, PHYHIPL, C14orf119, MRPL14, PMM2, ADPRS, RAB7A, DDIT4, GRPEL1, RPL10A, HNRNPDL, NEFL, TMEM167A, GATA2, TSR1, NDUFS7, STAU1, ARMCX6, PSMB4, NSUN2, MPZL1, ARAF, GPAA1, SLC38A2, PCIF1, EIF3J, CRABP1, NKX6-1, CUL4A, FAM222A, BAG3, KLHL23, RTL8A, SHMT2, TIMM17A, CTSB, EIF4B, RUVBL2, ZNF768, RPL22L1, DEPDC1B, GOLM1, PRPSAP1, CX3CL1, RFXANK, ITGB5, NME4, NICOL1, COMMD7, RPL41, EEF1A2, HSP90AA1, LONP1, ITM2B, ATP5PF, ASF1A, MARCHF4, ENKD1, CDC34, IER5L, SLC25A33, TRAPPC2L, RTL8C, SLC35G2, DNAJC1, GSTO1, PPP1R3B, TOR1B, DCPS, CHAF1B, ARPC5, RGS2, GARS1, NME1-NME2, NDUFB2, PTGES3, UBE2R2, EIF1B, LAP3, TSPYL5, RTCA, EMD, PYCR2, MRPL42, RPL24, IPO8, SMAD6, MRPL36, LRRC40, MCM5, EIF1AX, CXXC5, TCEAL8, EMC8, KXD1, SV2A, DCUN1D5, GNA12, ALDH2, MRM3, MORF4L1, SDF2L1, ITGAE, PRPF31, IPO7, DYNC2I2, NDUFA13, TPM4, WBP11, DNAJC9, SLC10A4, NUS1, COX6B1, EIF4EBP1, GSPT2, SRSF10, AKIRIN2, DDX49, DUSP4, MFF, GLRX3, PDXP, NIP7, MTCL2, GNAS, NINJ1, BGN, KIF20A, NAT14, PPP1R14B, SMS, C15orf61, TMEM11, DDX55, TRAPPC3, GALNT1, KLF10, ST13, TOP1, SLC1A5, MCL1, NUDT11, C6orf120, CREBBP, NOLC1, RSL24D1, DYNLL1, EIF3K, SQLE, SEPHS1, EDC3, RPL27A, SYNGR1, RPS2, USP5, TH, PDCD4, RNASEH2A, MZT2B, NPM1, BMS1, SMIM12, IRF2BPL, C18orf32, TPM3, SKA2, ACAT2, ALDH7A1, PTRH2, PSMD4, ARPC1B, HIRA, ATRN, DDX54, TOMM5, TRIM14, PRDX1, GPX1, SLC71A1, KIF4A, ENO1, SEC22B, RPL14, ATP5F1C, SMN1, SART1, SUGP2, M6PR, MRPL46, BNIP1, TMEM205, KCNJ8, MBTPS1, MRPL16, CACYBP, EIF5AL1, MRPS14, RGS16, WDR18, MED6, RAVER1, CDC42EP4, BTG1, SELENOK, FOXM1, XXYLT1, INTS11, SMARCD2, SSR4, PCBP1, MSRB2, PRDX4, NDUFB7, FAM120A, CLPTM1, POLR2C, DNAAF5, PHOX2A, HMG20B, UQCRC2, CLPTM1L, TMX2, C19orf53, TOR1A, SNX4, BTG3, LRPAP1, PLEKHA2, YBX1, PRPS1, PET117, RRP1B, HAND2, E2F4, GTF3C3, XAB2, GTF2B, SRSF9, UBL4A, RUVBL1, OST4, EIF4A2, RPL6, EMC6, PFN2, SNAPIN, PCDH1, CDCA5, OCIAD1, RPS7, PRRC2B, POLR1G, ORMDL2, KCNK3, OTULINL, PSMD6, TUSC3, HSPA9, ID1, ISOC2, DPH7, PMVK, SCO2, SKIC8, FAM50A, F8A1, THAP3, TRAP1, MRPL10, COMMD2, MAB21L2, YTHDF2, MTCH1, ZNF358, MARCKSL1, YWHAQ, SAR1B, BTBD1, TMED2, DUS1L, SMG5, CRIP2, POLR2L, RACGAP1, NEK2, JUNB, NUDC, IDH1, WDR46, CMTR1, CHAF1A, NUP188, DDX21, SOD1, CTNNAL1, GSTA4, VAMP3, YAE1, PLBD2, CDK4, NECTIN1, NOAZFP, CALU, MMP24, APMAP, CLNS1A, RPL36AL, PSAT1, HDAC3, SNX5, DONSON, NOB1, RPL10, MIF, SARS1, CAND1, RPS24, ADRA2C, B4GALT5, OAZ1, MMAB, SLC25A17, APEX1, TRIAP1, CCNA2, ANXA2, ELK3, PKN3, EDEM1, BCL3, MT-ND3, NIPSNAP1, TMEM69, IARS2, GET4, FAIM2, RAP1B, PRDX5, HSF2, CCDC47, ZMAT2, RBM15B, RBBP4, XPOT, RBMX, PLOD3, SLC25A4, AKR1A1, ITM2C, TUBG1, TMEM165, NADK, PTGER2, SLC25A11, SLC31A1, AKR1B1, NDUFB4, MAP1B, PSMD7, MRPL12, VMP1, EGLN2, USF2, HADHA, XPO7, DHFR, FKBP10, RPL21, LYRM4, ATG4B, BFAR, DCTN2, MRPL48, TRMT5, BCAT1, DDX41, SUPT16H, BOP1, SERTAD1, DOK4, RNF187, CRH, UBXN1, SUMO1, MAP1S, ATP5PB, METAP2, COX4I1, CTU1, MAGED2, DCTPP1, COPS5, GNG2, METTL9, C1QBP, HSPA4, EIF3M, DHPS, KPTN, ERG28, ACTR3, TTC8, UQCC4, CENPA, FAU, ZDHHC7, OAZ2, TSG101, PHKG2, MRPL15, PPIB, ATRAID, SMARCB1, PGLS, GORASP2, HSP90B1, STIP1, URM1, RABGGTB, IGFBPL1, MYL12B, RASL10B, ECH1, TMEM243, ELOF1, EID2, CHGB, DYRK2, XPO6, PTCD3, RERG, MRPL4, TMX1, UBB, GEMIN7, CSTF1, B3GALT6, PRMT6, SPARC, TMEM183A, TCAF1, SRP14, PRKCE, MRPL24, BCHE, RNF11, HSPA5, CDK9, PPCDC, INSM2, TIMM22, PLP2, PFDN6, APEH, MXD4, JMJD6, TMEM147, RPUSD2, NME2, SRM, GPI, CAMLG, IWS1, LIN28B, CALM2, TPX2, RPS4X, CAPNS1, DDA1, RFK, TRIM27, DDN, SAP30L, GGCT, EMC9, NGRN, SSU72, NAT10, MRFAP1L1, AP2M1, DPH3, RPL17, KATNBL1, PPP1CA, MTHFS, ARL4D, CSNK2B, PSME3, STMN2, SF3A2, PPIF, AURKB, CYB5R3, PGAP6, PIGU, SLC25A5, COX7B, BLMH, EIF3B, WDR45B, DCTN6, RRM1, ERP44, CHTOP, TSC22D1, SLC39A3, KATNB1, PRR7, TIMM13, RIMS3, MUL1, LSM7, CDKN3, PHF13, RPS8, MED10, CDC20, LMTK2, BUB3, ANP32A, PITHD1, MPG, RTRAF, COPE, FRMD4B, MT-CO2, TRMT10C, MRPL51, HACL2, EEF1G, ATP5IF1, LRCH2, NSG2, HNRNPA1, RBM4, PWP1, ACAA2, NDUFB11, NSMCE3, ESYT1, MRTO4, MSANTD3, CCND3, IRF2BP1, PA2G4, ATP5MC3, RPL13, SPRED2, DPCD, TARS2, PSMB6, ZMIZ1
